Paper: PMC12651366
Gene lists read by software from the paper's tables and supplementary files (Rummagene). Names were converted to human gene symbols, whatever the organism studied; row order is not kept.

Column: mmc1.pdf-1-Gene
Genes (12): HLA-B, HLA-DRB1, HLA-DRB5, HLA-DQB2, HLA-C, HLA-DQA2, HLA-A, HLA-DPA1, HLA-DPB1, HLA-DQB1, HLA-DQA1, HLA-DRA

Column: mmc1.pdf-2-Name
Genes (42): ERAP2, HFE, HSPA8, HLA-DQA2, TAP1, KLRC1, HLA-C, TAP2, HSPA1A, KLRC3, HSPA5, TAPBP, HSP90AA1, HLA-B, HLA-E, HSPA1B, HLA-A, PDIA3, CALR, HLA-DMB, HSPA4, HSP90AB1, HLA-DQB2, HLA-DOB, HSPA1L, B2M, HLA-DQA1, HLA-DOA, HLA-G, HSPA6, KLRC2, HLA-DPB1, ERAP1, HSPA2, HLA-F, IFI30, HLA-DPA1, TAPBPL, CANX, IFNG, HLA-DMA, HLA-DQB1

Column: mmc1.pdf-3-HLA-DRA
Genes (29): PSME1, CD8A, HLA-DRB5, PSME4, TNF, PSMB9, POMP, PSMG2, ECPAS, PSMB5, HLA-DRB3, HLA-DRB4, PSMB11, PSME3, HLA-DRB1, CD4, PSMB8, CD8B, CREB1, PSMB7, ICAM1, CD74, PSMB6, PSMG3, PSMB4, PSMG4, CIITA, PSME2, PSMB10

Column: mmc4.xlsx-S3_2_pVACsplice-Gene_Name
Genes (443): RRM1, ATAD3A, VPS26C, MAD2L2, ASMTL, PPP2R2A, CAMKMT, CD320, ELAC2, FADS2, YWHAE, EPN2, YTHDC1, ZNF532, SLC25A37, RPL30, ADGRG1, ITM2C, GTF2I, BABAM1, RGP1, E4F1, SEPTIN9, ZDHHC14, ORC5, DPYSL2, NSFL1C, NAT10, SACM1L, ERF, SLC38A6, ARHGEF10, NUFIP1, PFKP, KNL1, PEX7, SHROOM2, TTI1, ZFAND3, SNRPA, NUSAP1, GTF2F1, EZH2, SLC43A3, ATP5F1B, RPUSD4, METAP1, ORC1, COL6A1, NUP133, PSME3, VIRMA, IFT80, SLC25A17, RPL18A, DIMT1, TRAP1, PIK3R1, MEX3A, ULK1, MYOF, CSGALNACT2, C19orf53, RIOK1, MYO10, AHCY, NANS, DPM1, SOD1, CES1, APRT, HAX1, SUMO2, POLRMT, SLC15A4, S100A6, BACE1, TSPAN15, DENND2B, NDUFB2, CIT, PIGT, TMEM129, RPL13A, PHF7, VPS9D1, ABCE1, BRSK1, USP21, ECI2, CSTF3, SERINC1, TTC17, RERE, FMNL3, SNX3, PYGM, YIPF2, MXRA7, ALG8, MRPS18C, PARL, EXD3, KAT2B, NSMCE4A, ARHGEF12, GAMT, WSB2, CTDSPL2, USP22, RCL1, MMS19, RAD1, ABCD3, RRP1, CYC1, PDCD6IP, CDRT4, RMDN1, ZNG1B, QKI, SLC35B2, ISCU, LACTB, AAGAB, EIF3B, DHX30, MSH2, CCNT1, LDLR, ISCA2, TERF2, TMF1, ZNF521, GTPBP6, HPD, SMARCD1, CCDC90B, NUP42, COL6A3, SPR, ELOVL2, MEIS2, SPIRE1, PDPN, NPC2, GFOD2, MAP3K6, MYH10, CFL1, FUZ, PYCR3, PPIL6, TIMELESS, SEC63, FUS, JMJD8, ASS1, RETSAT, SMAD3, CRTC3, CYFIP2, EIF3C, SLC36A4, TMEM123, EPB41L5, GUF1, ZFP91, LIMCH1, MRPL53, LDHB, EMC9, PTEN, GART, COPS2, TTYH1, SLC38A12, GTF2E2, MFSD12, DERL1, SLC25A5, AKAP8, SERBP1, RPL24, COX8A, FIRRM, IQGAP2, EIF2B1, LAP3, RSU1, TCF25, NDUFV2, ZNF385D, LRPPRC, HACE1, PDXK, FASN, TECR, RPF1, FLOT1, RBBP4, JPT1, KANSL1, FTH1, VPS35L, ELN, ASAH1, HMGCL, APC2, NOMO3, ANAPC7, RPSA, PITRM1, PTPRN2, ADAM10, SEC24D, RPL3, SELENOF, RPS5, NECAB2, SNRNP200, DAP, PXDC1, SV2A, DHX57, FBL, MYO9A, MPHOSPH10, B3GALNT2, KHDC4, RIPK2, CRYZL1, RPS4Y1, DCPS, COBL, SMARCC1, P4HB, PYGB, EIF3M, MBD6, PALLD, PPFIBP1, PLAUR, FASTKD1, TP53, CDK2, PNKP, POLR2F, PAK1IP1, RPL7L1, SNTA1, PEX6, CMTM3, OLFML3, MMP1, RPS2, SHISA5, AKR1A1, RBMS1, MSI2, SENP3, TLK1, ZC3H18, CDK11A, RAB2A, LEMD1, A2M, DTNBP1, RPN1, SPARC, FANCI, EZR, NLGN4X, FUCA2, SLIT1, HNRNPUL2, XPO6, RBPMS, PCBP2, NEK3, TTLL5, AEBP1, CALM2, AURKA, AIG1, CKAP2, HSPD1, EXO1, GMDS, KRT18, THOP1, EOGT, ELP6, URB1, GRIN2D, VMP1, NDUFV3, EML4, ATP5F1A, VASP, FLAD1, TTC21B, DDOST, NCAPD2, YBX1, RPL8, CHMP4A, SLC18A1, GPHRA, RPS6KA2, PALS1, UBE4A, PALB2, ADAM17, SF3B3, POFUT3, NOP2, NUP155, DYNLT1, BRD7, PSPH, NCOA6, LUC7L, YES1, ABI2, NDUFA11, MAPT, CPSF3, BCAT2, GRAMD1A, RRP7A, PTMS, RAD21, BCHE, CCN4, ATG4B, ZNF511, SLC5A6, TATDN1, OGDHL, AGPAT5, CAPNS1, PSME4, SRSF9, GCSH, EFCAB14, NOC2L, CRMP1, NPRL2, ECHS1, SPRING1, GCN1, MTBP, SLC3A2, REXO2, CDK7, CNN2, MEGF10, PKP4, MDH2, RPRD1A, NCAPG2, CCNY, PDLIM7, WDR3, TCF3, EIF3K, NOC4L, BCAS2, NCAPG, RHBDD3, INTS3, ZDHHC3, COL5A2, TRIM33, TRAM1, STRADA, TPI1, SSB, PHYH, WASHC2A, SEC24B, CLSPN, MRPS9, TRIM24, LHFPL3, C20orf96, PMPCB, PLAA, CEMIP2, FAAP20, NAA25, TBCD, MMP10, AHCYL1, UBE2D3, LAPTM4B, SSR4, TMEM97, GALC, DXO, MXD4, ITGAV, CST3, SIRAL2, SLC1A3, ABR, METTL13, NUBP2, CTDNEP1, FLNC, NBAS, CYB5R1, NAGK, COL6A2, ITFG1, AMOTL1, NCLN, ANPEP, PDCD5, MILR1, WDR4, HEBP2, ALAS1, COASY, CDH10, CDC37, PDE9A, ETV5, MAP3K20, DHX40, RPL5, ANK2, C12orf57, AGAP6, STRBP, LAMA4, TRAF7, TRAF5, SLC20A1, HBS1L, PHF1, AP2A2
